Paper: PMC11714398
Gene lists read by software from the paper's tables and supplementary files (Rummagene). Names were converted to human gene symbols, whatever the organism studied; row order is not kept.

Column: main.nxml-Table_2-Gene_name
Genes (21): KNG1, LCP1, H2BC12, F5, S100A8, PROC, VWF, MB, ALDOA, HRG, ALDOB, CHI3L1, ACTB, TKT, H2AC17, LCAT, F13B, LDHA, TALDO1, S100A9, FETUB

Column: mmc1.docx-2-Gene
Genes (82): MB, H4C16, LAMP2, ITGB3, DCXR, H2BC12, TYMP, LCAT, ATRN, C3, F13A1, IGFBP1, MDH2, FETUB, CTSD, GSTA2, F13B, TALDO1, VSIG4, LCP1, COL1A1, CFHR5, FAH, LDHA, HSP90AB1, ALDOA, P4HB, FTCD, CFHR2, PROC, HSPA5, CFHR4, MSN, PRDX2, CAMP, KNG1, SOD2, CHI3L1, HBA2, H3C12, GAPDH, CAT, CA1, CLEC3B, F5, AGXT, ACTB, H2AC17, C4B_2, SELENBP1, CD5L, HSP90AA1, PDLIM1, S100A8, APOF, APOC4, MST1, MDH1, VWF, GSTA1, MAT1A, VTN, ALDOB, HBB, YWHAZ, HRG, ITGA2B, CYCS, ECM1, HPR, PEPD, TUBB, UGP2, PKM, GSTO1, ZYX, C4BPB, AKR1A1, ARPC4, PRTN3, CA3, TKT

Column: mmc1.docx-3-Gene
Genes (91): PGD, C3, CFHR1, HPR, F11, PKM, PZP, P4HB, EEF1A1, LYVE1, PSMB3, VTN, APOE, ALDOA, CST3, PGAM2, PSMA5, SERPINA6, CFI, PLG, CAT, FAH, ADIPOQ, CFHR4, CAMP, ACTC1, AGXT, YWHAZ, S100A9, ALDOB, TALDO1, TAGLN2, HSP90AA1, HBA2, HSPA5, LDHB, C4BPB, KNG1, F13B, SERPIND1, LCAT, SERPINC1, ACTB, MBL2, CLU, MB, HPX, PROC, SERPINA5, H4C16, ECM1, HSP90B1, LAMP2, FABP1, HSP90AB1, H2BC12, ITIH3, C1RL, F5, CRP, CTSD, FBP1, ACY1, TKT, C7, F12, MST1, TTR, LDHA, ATRN, S100A8, AGT, CPN1, SOD2, PEPD, VWF, H2AC17, CFHR2, HRG, GSTO1, CLEC3B, H3C12, MSN, CHI3L1, CP, SELENOP, PSMA2, ENO1, FETUB, LCP1, HABP2

Column: mmc1.docx-4-Gene
Genes (59): H2BC12, MSN, NNMT, CPB2, HPX, HABP2, HRG, HGFAC, PLG, MBL2, MMP2, SELENOP, PGLYRP2, F11, C1RL, ACTC1, KLKB1, ACTB, PROC, SERPINF1, VTN, LCAT, PGAM2, C4B_2, APOC3, TALDO1, SERPIND1, CP, CAVIN2, C4BPA, CRP, TNC, LYVE1, HP, AGT, S100A8, LBP, GLUD1, ADIPOQ, IGFALS, ALDOA, GPI, H2AC17, LDHA, CFHR1, CHI3L1, FTL, PRDX1, BHMT, PON1, SERPINA4, S100A9, SPINK1, LRG1, SERPINC1, SHBG, F2, CALR, F13B

Column: mmc1.docx-5-Unnamed_1
Genes (86): ITIH3, CFHR2, SELENOP, F11, LBP, CFHR1, PLG, PROC, C4B_2, H2AC11, ALDOA, PRDX2, CAMP, YWHAZ, HBA2, CRP, SERPINA6, LYVE1, FAH, VWF, ALDOB, LCAT, AGT, ADIPOQ, CHI3L1, ACTC1, P4HB, GSTO1, C4BPB, CST3, HPX, H2BC12, C3, PEPD, F5, APOC4, HSPA5, FETUB, B2M, IGFALS, MSN, S100A8, CFHR4, VTN, HRG, LDHA, PKM, HSP90AB1, MASP2, KLKB1, SOD2, CTSD, ACTB, KNG1, HBB, CLEC3B, SERPIND1, HSP90AA1, ECM1, MBL2, TALDO1, PGAM2, CD5L, HPR, H4C16, SERPINA4, H2AC17, S100A9, LCP1, MST1, APOF, SERPINC1, H3C12, MB, F13B, LAMP2, ATRN, AGXT, PON1, C1RL, HABP2, CP, TKT, CAT, VSIG4, CLU

Column: mmc1.docx-9-30-day_survival_based_on_proteome_data_from_day_1
Genes (34): PRDX2, A2M, VSIG4, LCAT, HRG, CLEC3B, HSP90AA1, F10, CAT, VTN, F5, B2M, HBA2, HSPA5, MASP2, KNG1, FETUB, F13B, HBB, LCP1, ORM1, VWF, TKT, H2AC17, PON1, C3, PLG, C1QB, ACTB, MB, LDHA, CTSD, APOF, CD5L

Column: mmc1.docx-9-4-day_survival_based_on_proteome_data_from_day_1
Genes (32): CP, HBD, GPX3, A1BG, CST3, LCAT, MST1, ACTB, LGALS3BP, HBB, ALB, HRG, VWF, MB, KNG1, PROC, CLU, MASP2, BTD, KRT1, B2M, CA2, C3, APOC4, LBP, APOF, FETUB, CFD, F5, ITIH4, CNDP1, F13B

Column: mmc1.docx-11-Gene
Genes (36): SERPINA5, APOC4, TGFBI, C8G, VCAM1, GC, PROC, LCN2, COL6A1, SERPINF2, BACH2, SERPIND1, PON1, TFRC, CLEC3B, SERPINC1, VTN, CD44, DEFA1, CPN1, KNG1, PLG, CFI, ITIH1, TNC, ITIH2, HRG, HP, FGA, APOA1, C2, S100A8, FETUB, AHSG, LGALS3BP, S100A9

Column: mmc1.docx-12-Gene
Genes (30): B2M, VWF, ARHGEF18, HRG, SERPIND1, VCAM1, S100A9, APCS, GC, PLXDC2, CLEC3B, S100A12, VTN, APOA4, S100A8, ERN1, C8G, SERPINC1, HLA-DOB, C6, APOC4, KNG1, C9, KLKB1, HP, APOA2, PLG, HPX, F2, TTR

Column: mmc1.docx-13-Gene
Genes (34): AFM, KNG1, ITIH2, APOC2, PLG, PTGDS, KLKB1, S100A8, CFD, SERPIND1, CST3, SERPINC1, HRG, LUM, B4GALT1, S100A9, TNC, CFB, SERPINA6, APOA4, C5, SERPINA4, HPX, APOC3, C3, PGLYRP2, C4B, AZGP1, APOM, APOC4, APOB, SAA2, F5, TTR
